Paper: PMC5623058
Gene lists read by software from the paper's tables and supplementary files (Rummagene). Names were converted to human gene symbols, whatever the organism studied; row order is not kept.

Column: 40104_2017_207_MOESM1_ESM.xls-Sheet1-Unnamed_5
Caption: of AA chickens at hatching, compared with their levels in BJY chickens (Additional file **1**)  Annotation and changing of 787 DEGs in pectoralis major of AA and BJY chickens at hatching. (XLS 207 kb)
Genes (636): LARGE1, LGALS4, IL17D, LMNB2, ISL1, BMP7, TCAIM, MMP9, C10orf71, PROS1, PPARG, EIF2AK2, SH3GLB2, LINGO1, ZNF438, HPS4, SNAP91, CAMK2D, HMGCLL1, GSTO1, PLPPR4, CTDP1, ERCC6L, DCX, NUDCD2, CREB3L2, PCSK5, ATOH8, CTTN, ADAM20, FKBP1B, CCDC186, THBS1, SDR42E1, MCM3, DERA, DDX27, CRH, MAFF, DNASE2B, UCHL1, TP53I3, MAP6, SNF8, MANBA, STT3A, LMCD1, MTNR1B, RIN2, C19orf12, PMEL, PHKA2, C1QTNF3, SDHAF3, TMEM150A, S100B, SMTNL2, MSI1, GJD2, MOXD1, DNAI7, PKD2, MMP27, THOC7, ASH1L, FAM120B, IFIT5, PARP12, ATP6V1C2, RHNO1, DGAT2, IGSF11, BTBD1, P2RY8, LMX1B, C1S, BMP1, PRXL2A, SYNDIG1, TLCD2, KLHL10, SMPD3, MAFA, HSP90AB1, CPQ, ZP2, MOS, TERF1, SH3RF1, IBSP, CBX4, DCTD, NMI, OC90, INF2, ORC1, KRT23, DUSP29, NDNF, PPIG, ZNF804A, TMSB10, CD3D, MGAT3, PTCD2, COXFA4, TK1, DEPTOR, TDP2, LECT2, CXCR2, JAK1, AATF, DNER, HAS3, CSF3R, RTN4R, IL20RA, TMTC3, FZD4, MCCC1, UFSP2, TP73, MFF, BBS5, STON2, IGF1, TFRC, TNNI1, SUSD3, THRSP, PDCD1, SPAG9, BACH1, ZC3HAV1, DUSP15, PLAT, LIN54, HHIP, C2CD5, CTNNA3, NOS2, HSD17B11, PLAGL1, CRCP, ADAMTS6, HOMER3, FAHD1, MUC5B, ETFDH, CD3E, FBXW4, CCDC170, IL12RB2, IRX2, AMPD1, DOP1A, RPL3L, ERI2, PARP9, MYL3, DDO, CHEK2, OTUD1, LYZ, SPON1, DELE1, LPL, SERPINB2, DNA2, PTGS2, SSR3, ADRM1, GABRA2, USP18, SPTSSB, TSC22D3, VAT1L, S100A9, ACOT9, CDH7, AMOTL2, SMC2, RASSF8, ANKRD33B, USP28, OTUD6B, HSPD1, CNTFR, SPACA1, B4GALT3, MTHFD1, MYH7B, GLRX5, ARFGEF1, DDX18, RFESD, SH3PXD2B, SH3BGR, EVI2B, BDNF, NOX1, CST7, SCN5A, MTERF3, CDC7, ATP6AP1, CSRP2, MEP1A, RSPH1, TTC39B, SCNN1G, VAMP2, NEFL, PRKG2, MYO18B, SSTR3, RASGEF1C, WIF1, UBASH3A, COL20A1, EZH1, TCF21, TNFRSF8, TTC8, DTL, TSPAN8, TECRL, TMEM132C, ATP2A2, LGALS1, THSD7A, CAMP, SMARCAL1, LHX8, PLN, NKX6-2, CRABP1, DUT, EMB, CHCHD1, ULK2, FOXO1, ZFC3H1, GALNTL6, LUM, TIPARP, ASB12, ENDOG, RAB22A, NDUFB2, ATG2B, CHPT1, CCNE2, HS3ST2, HPS3, PLIN1, CA5B, XIAP, NUP153, NEBL, FURIN, DHRS11, SERTAD2, USP38, ABHD10, TNMD, AKAP8, LMO2, ZC3H12C, RAB44, GINS2, BMP5, LEPR, FRMD3, ACACA, ATP5PF, CLIP1, AGR2, SLC46A1, MYL4, KIF21B, B4GALNT4, SLC16A3, RGR, RNF34, MAFK, CIMIP1, F2RL1, CKMT1A, CBY2, ANAPC10, MTIF2, SPP1, IL36R, RDM1, MLEC, HSPB2, SEC14L2, ANXA8L1, ACTRT2, APOO, GABRA1, TIGAR, RET, PDE6H, ALPK3, CYP1B1, CA3, CD28, PTX3, GLRX, CADPS, PITX2, FILIP1, GCNT1, ANKRD1, MAD2L1, GPR65, SPSB1, TLL1, PIGL, ASB14, PDE9A, GP9, STIL, CSF2RA, RAD51, SDSL, TRIM65, PNPLA2, GLDC, SLC9A6, UTP25, NMRK1, NLGN1, SHH, UBE2O, RAMP3, ALG2, FEN1, RIMBP2, PFKFB4, NDUFA5, FOXK2, TBC1D5, SLC35B2, PTPRZ1, FNDC1, GJB1, OPTN, KCNA2, LMNB1, IFITM5, CAPN2, RNF213, DBI, CCSAP, MSANTD3, NACA, SCUBE2, FNDC11, ACOX3, RHOBTB1, EPB41, GSC, NSF, TNNT3, ABCC4, RASD1, HCCS, FGFR2, EVPL, GLIS2, TMEM135, DDAH1, PRTG, CYP4V2, WDR44, ACTA2, NDFIP1, MPC1, FUBP1, RBP7, LGI2, PER2, ACVR1C, SALL1, PDLIM3, COL14A1, PCDH15, GDNF, ENTPD6, CYBB, PHLDB2, SAMD9L, MAT1A, SMAD7, D2HGDH, CEP15, KLHL32, EVA1C, KLHDC4, ORC6, VPS37B, SPATA6, SSX2IP, CHRM3, NOG, RAB3IL1, ANXA1, GREM1, PTBP3, STARD3NL, RSPO2, RGS6, SAMM50, COG3, GNG11, COMTD1, PLXDC2, SLC12A3, CHDH, TPD52L1, DPF3, OPTC, EMP2, SCNN1A, PCMTD1, OASL, BMPR1B, CAMKMT, IRX4, OSBPL11, MAFB, SOCS3, CNTN2, SLC9A1, SLC6A6, SLBP, RMC1, KYAT1, CREB5, SYNJ2, EEF1AKMT1, LSM11, PLCXD1, DRD3, F10, RHPN2, BMP2, FUT9, ADSS1, NR0B1, SULF2, CCL19, EPB41L4A, PHYH, HAL, MCPH1, TRIM27, TIMD4, KNTC1, COCH, MAPK8IP3, C14orf39, AQP1, AGA, CENPM, PLCZ1, MCM5, TXLNB, MYH4, CPT2, LAG3, TMEM182, MX1, GLUL, SLC43A2, CHRM2, OSGEPL1, ZNF618, PIGC, IFIH1, OTOR, KCNMB1, MGA, HTATIP2, NTAQ1, COMT, HSD17B2, DKK2, TDRD1, CLMN, NAPG, RMDN1, MPO, VPS29, RELB, EVI2A, AIFM2, ETFA, OIT3, TMEM100, LMO7, GGT1, LNPK, DCLRE1B, NR5A1, BRCA1, HEMGN, SYNE2, GHRL, NIBAN1, FABP4, PARP14, TGM3, FMOD, YPEL2, DCK, TLR3, ADPRHL1, CPEB2, ACOT11, MYL10, HK2, ABHD5, ZNF536, LCAT, MAN2B2, BEST3, SLC35F2, QRSL1, ZNFX1, TRAIP, CD93, JCHAIN, CPT1A, PRIM2, RIC1, ACSS1, LTF, WDHD1, ALDOB, FGL2, KPNA4, EDA2R, FUT7, CD247, CCL5, TYMS, HNMT, RAMP1, ANXA13, CPNE4, HBG2, TWIST2, RRM2, CPXM2, RAP1GAP, XIRP2, SMAD6, TAP2, SMIM8, RFT1, TKFC, ETFRF1, CACNA1H, HKDC1, STAR, NPTX2, POP5, RAB19, ACOT13, STYK1, ZBTB16, UPP2, AQP4, COL12A1, TMEM141, RNF7, PERP, C8orf33, NDUFB1, ACAT1, PTPN14, GINS1, MPP1, PLEKHM2, CCDC181, SEMA5A, RGS2, RTEL1, PDE4B, ID3, UBE3B, ATOH7, OXSM, CLDN15, UACA, SS18L1, TMPRSS7, LAP3, CSTB, STEAP3, TTK, SEBOX, TMC1, KAT2B, BAHCC1, MAP3K7CL, ACOX2, PPP1R3D, NECAB1, HAS2, PML, EPB42, PJVK, SLA, UNC5C, AKR1C1, CGNL1, WNT11, GK, IL23R, ADIPOR2, DPEP2, ANGPTL5, MIS12, DCBLD1, SLC35B1, KCNIP4, GSTA3, IRF7, MSRB1, TSPO2

Column: 40104_2017_207_MOESM3_ESM.xls-Sheet1-Additional_file_3_A_total_of_44_known_DEGs_related_to_lipid_metabolism_in_AA_and_BJY_chickens
Caption: Using an Agilent Chicken Gene microarray, a total of 787 known DEGs, **3**  A total of 44 known DEGs related to lipid metabolism in AA and BJY chickens. (XLS 59 kb)
Genes (42): BMP7, LCAT, SDSL, ACOX3, SNAP91, RBP7, CPT1A, ACACA, BMP5, ADIPOR2, CRABP1, CRH, PPARG, CPT2, FUT7, BRCA1, DGAT2, APOO, FABP4, ACOX2, BMP2, SH3PXD2B, OXSM, SOCS3, NACA, BMP1, SHH, GCNT1, LEPR, GLDC, ACSS1, FUT9, DBI, ANXA1, THRSP, LPL, NR0B1, TKFC, GK, BMPR1B, B4GALT3, ACAT1
